Paper: PMC11472436
Gene lists read by software from the paper's tables and supplementary files (Rummagene). Names were converted to human gene symbols, whatever the organism studied; row order is not kept.

Column: 13756_2024_1482_MOESM2_ESM.xlsx-15岁以上患者SNP数-clusters
Genes (20): POLR3H, C6, NUCLEOLIN, C4A, C3, C2, TBL1XR1, C5, C7, C9, C12orf57, POLR3G, POLR3E, PLAC8, CKLF, BBS9, SUPT20H, POLR3F, CD82, MIEN1
